Gene lists read by software from the paper's tables and supplementary files (Rummagene). Names were converted to human gene symbols, whatever the organism studied; row order is not kept.

Genes (2437): ABCA1, ABCA12, ABCA13, ABCA2, ABCA8, ABCB1, ABCB11, ABCC2, ABCC6, ABCC9, ABCD3, ABCD4, ABCE1, ABCG2, ABHD14A, ABHD14B, ABLIM2, ABTB3, ACACB, ACADSB, ACAP1, ACKR3, ACO1, ACOD1, ACP3, ACP6, ACSL1, ACSM6, ACTMAP, ACTN3, ACTN4, ACTR3B, ADA2, ADAM15, ADAM29, ADAM32, ADAMDEC1, ADAMTS10, ADAMTS12, ADAMTS13, ADAMTS16, ADAMTS17, ADAMTS18, ADAMTS20, ADAMTS4, ADAMTS6, ADAMTS7, ADAMTS9, ADAMTSL2, ADAMTSL3, ADAMTSL4, ADAR, ADCY2, ADCY5, ADCY7, ADCY9, ADCYAP1R1, ADGB, ADGRA2, ADGRF5, ADGRG2, ADGRL1, ADGRL2, ADGRL4, ADGRV1, ADH5, ADK, ADORA3, ADSL, ADSS2, AEBP1, AFAP1, AFF2, AFF4, AFMID, AGAP1, AGBL2, AGO1, AGO3, AHCTF1, AHCYL1, AHDC1, AHNAK2, AHRR, AIRE, AK9, AKAP11, AKAP3, AKAP7, AKAP9, AKNA, AKNAD1, AKT1S1, ALDH2, ALDH3B2, ALDH7A1, ALG1, ALG12, ALG3, ALK, ALKBH7, ALS2CL, AMBP, AMBRA1, AMER1, AMMECR1L, AMOTL2, AMPH, AMY2A, AMY2B, AMZ2, ANK3, ANKFN1, ANKH, ANKHD1, ANKHD1-EIF4EBP3, ANKIB1, ANKRD12, ANKRD17, ANKRD26, ANKRD28, ANKRD34A, ANKRD62, ANKS1B, ANO5, ANP32B, ANXA13, ANXA7, AOAH, AOPEP, AOX1, AP1G1, AP3B1, APC, API5, APLP2, APOB, APOBEC3F, APPL2, AQR, ARAF, ARAP3, ARCN1, ARFGEF1, ARHGAP15, ARHGAP21, ARHGAP22, ARHGAP25, ARHGAP26, ARHGAP27, ARHGAP31, ARHGAP45, ARHGEF10, ARHGEF19, ARHGEF26, ARHGEF28, ARHGEF37, ARHGEF40, ARHGEF7, ARID2, ARID4B, ARL4D, ARMC12, ARSB, ARSF, ASB5, ASH1L, ASNSD1, ASPG, ASPH, ASPM, ASTN2, ASXL2, ASXL3, ASZ1, ATAD2, ATAD2B, ATAD3C, ATAD5, ATG14, ATIC, ATM, ATOSA, ATOSB, ATP10A, ATP11B, ATP13A2, ATP13A3, ATP2A3, ATP2C1, ATP2C2, ATP4A, ATP6V0A1, ATP6V0A2, ATP6V0B, ATP6V1C2, ATP6V1D, ATP8A1, ATP8B1, ATP8B4, ATR, ATRN, ATRX, ATXN2, ATXN7, AVIL, AXDND1, AZIN2, B3GALNT1, B3GALNT2, B3GAT3, B4GALNT3, B4GALT2, B4GALT6, BACC1, BAG5, BAG6, BANK1, BAZ1A, BAZ1B, BAZ2B, BBS2, BCAR1, BCAS1, BCAT1, BCL11A, BCOR, BCORL1, BCR, BDP1, BEND3, BEST4, BICC1, BIRC6, BIVM, BIVM-ERCC5, BLOC1S2, BLOC1S6, BLTP1, BLTP3B, BLVRB, BLZF1, BMAL1, BMP2K, BMPER, BMPR1B, BOLA1, BOP1, BPIFA1, BPIFA3, BPTF, BRAT1, BRCA2, BRD2, BRINP1, BRINP2, BRMS1L, BROX, BRPF1, BRPF3, BSDC1, BSG, BSN, BTAF1, BTBD3, BUD13, C15orf40, C16orf90, C19orf47, C19orf73, C1RL, C1orf54, C1orf94, C2CD2, C2CD3, C2CD5, C6orf62, C7, C8A, C8orf44-SGK3, C9orf152, CA13, CAB39L, CABIN1, CABYR, CACNA1A, CACNA1E, CACNA1S, CACNA2D1, CACTIN, CADPS2, CALB2, CALCR, CALM3, CALR3, CAMK4, CAMKV, CAMTA2, CANT1, CAPN13, CAPN15, CAPRIN1, CAPS2, CAPZA1, CARD10, CARM1, CARMIL1, CARS1, CASP10, CAT, CATSPERD, CATSPERT, CBARP, CBFB, CBLN4, CBX2, CCAR1, CCDC138, CCDC14, CCDC15, CCDC150, CCDC169, CCDC169-SOHLH2, CCDC174, CCDC18, CCDC181, CCDC190, CCDC32, CCDC38, CCDC40, CCDC57, CCDC74B, CCDC88B, CCDC88C, CCER1, CCL11, CCL19, CCL3L3, CCN1, CCNC, CCNL2, CCNY, CCR6, CCRL2, CCT2, CCT4, CCT8, CD101, CD109, CD1E, CD276, CD37, CD55, CD86, CD99L2, CDC23, CDC40, CDC42BPA, CDC42BPB, CDC6, CDC73, CDH13, CDH23, CDH24, CDH5, CDHR1, CDHR4, CDK2AP1, CDK5, CDKAL1, CDKL3, CDKL5, CDT1, CEACAM16, CEACAM19, CEBPG, CELSR1, CENPF, CENPU, CEP112, CEP120, CEP170, CEP192, CEP290, CEP295, CEP350, CEP43, CEP44, CEP63, CEP70, CEP78, CEP83, CEP85L, CEP89, CEP95, CEP97, CEPT1, CES4A, CFAP161, CFAP20DC, CFAP251, CFAP44, CFAP54, CFAP61, CFAP70, CFAP74, CFAP91, CFH, CFHR1, CGN, CHD1, CHD5, CHD7, CHEK2, CHL1, CHM, CHN1, CHPF2, CHST2, CHST6, CHSY1, CHSY3, CHTF18, CIAO2A, CIB2, CIDEA, CILP2, CIMAP1D, CIMAP3, CIMIP2A, CIROZ, CIT, CKMT2, CLASP1, CLASP2, CLCA2, CLCN1, CLCN4, CLCN6, CLDN20, CLEC12A, CLEC16A, CLEC4G, CLEC6A, CLIC3, CLN5, CLNK, CLRN1, CLUH, CLYBL, CMBL, CMSS1, CMTM2, CNDP2, CNGA1, CNGA2, CNGB1, CNGB3, CNKSR2, CNN2, CNOT6, CNOT7, CNTD1, CNTN1, CNTNAP1, CNTNAP3B, CNTNAP4, CNTRL, COA1, COL11A2, COL13A1, COL14A1, COL16A1, COL1A1, COL24A1, COL3A1, COL4A2, COL4A3, COL4A4, COL4A6, COL5A1, COL5A3, COL6A3, COL6A6, COL7A1, COL9A2, COMMD7, COPG1, COPS4, COQ5, CORO7, CORO7-PAM16, CPAP, CPB2, CPD, CPEB4, CPLANE1, CPNE1, CPNE5, CPOX, CPS1, CPSF2, CPT1C, CR1, CR2, CREB3L3, CREBBP, CREBRF, CREM, CRIM1, CRLF3, CRMP1, CRNKL1, CROT, CRTC2, CRTC3, CRYGD, CSE1L, CSF3R, CSMD1, CSMD3, CSPG4, CSPP1, CST6, CSTPP1, CTCFL, CTH, CTIF, CTNND2, CTR9, CTTNBP2, CUL7, CWC15, CWF19L1, CXCL12, CXCL9, CXXC5, CXorf58, CYB5R4, CYFIP1, CYLD, CYP26A1, CYP2D6, CYP3A5, CYP3A7, CYP7B1, CYSRT1, D2HGDH, DAG1, DBF4B, DBT, DCAF8, DCP1A, DCT, DCTN4, DCUN1D4, DCX, DDAH1, DDOST, DDX10, DDX24, DDX5, DDX54, DDX60, DENND1A, DENND1C, DENND2C, DEPDC1, DERA, DERL1, DGAT2, DGCR8, DGKH, DHODH, DHRS7, DHRS7B, DHRS7C, DHTKD1, DHX57, DHX58, DHX8, DIP2B, DIP2C, DISP2, DISP3, DLAT, DLG1, DLL3, DMAC2L, DMD, DMRT2, DMTN, DMXL1, DMXL2, DNAAF1, DNAAF5, DNAAF9, DNAH10, DNAH11, DNAH14, DNAH17, DNAH2, DNAH3, DNAH5, DNAH7, DNAH8, DNAH9, DNAI1, DNAJA1, DNAJB13, DNAJC13, DNAJC14, DNAJC16, DNAJC18, DNAJC24, DNASE1L1, DNASE2B, DNM2, DNMBP, DOCK1, DOCK7, DOCK8, DOK3, DOP1B, DPH7, DPP10, DPP3, DPP6, DPY19L4, DPYD, DQX1, DRC3, DRC9, DSC1, DSC2, DSCAML1, DSG1, DSG2, DSP, DST, DSTYK, DTL, DUOX2, DUSP19, DUSP21, DUSP28, DVL1, DYDC1, DYDC2, DYNC1H1, DYNC1LI2, DYNC2H1, DYRK4, DZIP3, E2F4, EBF1, EBI3, ECE1, ECPAS, ECT2L, EDC3, EDEM3, EDNRA, EEF1AKMT1, EEF1D, EFCAB12, EFHB, EFNA5, EFS, EFTUD2, EGFR, EGR1, EGR3, EHD1, EHMT2, EIF2AK1, EIF2AK2, EIF2AK3, EIF2B3, EIF3A, EIF3M, EIF4A3, EIF4EBP2, EIF4G1, EIF6, ELAC2, ELF3, ELMOD3, ELN, ELP1, ELP2, ELP5, EMC7, EMC9, EME1, EME2, EMILIN2, EML5, EMSY, ENAH, ENPEP, EP400, EPAS1, EPB41L4B, EPCAM, EPHA10, EPHA8, EPHB1, EPHB6, EPN2, EPRS1, EPS8L3, EPX, ERBB2, ERCC6, ERGIC2, ERI1, ERICH3, ERICH6, ERN1, ERO1B, ERP44, ESPL1, ESRRG, ESX1, ETNK2, ETV2, EVC2, EVI5, EXD3, EXOC4, EXOSC10, EXOSC2, EYS, EZH2, F11, F3, F9, FABP7, FAH, FAM124B, FAM13B, FAM151B, FAM161A, FAM161B, FAM170B, FAM186A, FAM221A, FAM221B, FAM50B, FANCG, FANCI, FANCM, FAP, FARP1, FARP2, FASN, FAT1, FAT3, FBN1, FBN2, FBN3, FBRSL1, FBXL12, FBXO16, FBXO34, FBXO6, FBXO9, FBXW10, FBXW9, FCGR2A, FCGRT, FCHO2, FCHSD2, FCRL3, FEN1, FER, FERMT2, FGD1, FGD3, FGF8, FGFR3, FGR, FHIP2B, FIG4, FIGN, FIGNL1, FKTN, FLG2, FLNB, FLNC, FLOT2, FLRT1, FMN1, FMN2, FMOD, FMR1, FN1, FNDC3A, FNDC3B, FNIP1, FOLH1, FOS, FOSL2, FOXJ2, FOXK1, FOXK2, FOXL2, FOXN1, FOXP2, FPGT-TNNI3K, FRA10AC1, FRAS1, FREM1, FREM2, FREM3, FRMD3, FRMD7, FRMPD1, FRMPD2, FRY, FRYL, FSD1, FSD1L, FSIP1, FSTL3, FSTL4, FTSJ3, FUBP3, FUT8, FXR1, FXR2, FYB1, FZD6, GABRA5, GABRD, GALC, GALK2, GALM, GALNT10, GALNT11, GALNT13, GALNT8, GALNTL5, GAPVD1, GAREM2, GARIN5B, GARNL3, GARS1, GATA1, GATB, GBF1, GBP6, GBX1, GCA, GCN1, GDA, GDAP1, GDF10, GDI1, GDPD3, GEMIN4, GFM1, GFRA2, GFRAL, GGCX, GGNBP2, GGT7, GHDC, GIN1, GINS1, GIPC3, GJA1, GKAP1, GLI3, GLI4, GLIPR1L1, GLYCTK, GMEB2, GNAO1, GNB1, GNL3L, GNLY, GOLGA3, GOLGA6B, GOLGA8H, GOLGB1, GORASP2, GOT1L1, GPAA1, GPATCH1, GPATCH4, GPC3, GPC5, GPC6, GPI, GPM6A, GPR162, GPR35, GPR39, GPR61, GPRIN3, GPS1, GRB14, GREB1, GRHL1, GRIA4, GRID1, GRID2, GRIN1, GRIN2C, GRIN2D, GRK2, GRM4, GRM8, GSPT1, GSTCD, GTF2I, GTF3C5, GTPBP10, GUCA2B, GYPB, H2BC11, H6PD, HACE1, HACL1, HAPLN3, HAPSTR1, HAUS3, HAVCR1, HCRTR1, HDAC8, HEATR1, HEATR6, HECTD1, HELT, HELZ2, HEPACAM2, HEPHL1, HERC1, HERC2, HERC6, HGD, HGF, HGH1, HHLA1, HIF1A, HIPK4, HIVEP2, HIVEP3, HK2, HLA-F, HMCN1, HMGXB4, HNRNPA1L2, HNRNPH1, HOMER1, HOOK1, HOOK2, HORMAD1, HOXA10, HOXA5, HOXB5, HOXD1, HPGD, HPS6, HPSE, HS3ST4, HSD17B1, HSD17B12, HSD17B8, HSPA4, HSPA5, HSPH1, HYKK, IAPP, IARS2, ICAM3, IDH3A, IDO1, IFFO1, IFI44, IFI6, IFIT1B, IFNGR1, IFT57, IFT70A, IFT74, IFT80, IFT81, IGF2BP1, IGF2R, IGFBP1, IGFBP6, IGFN1, IKBKE, IKZF5, IL10RA, IL13RA2, IL16, IL17B, IL1R1, IL1RAP, IL31RA, IL37, IL5RA, IL6R, ILF3, INA, INAVA, INHBA, INPP4B, INPP5B, INSC, INSRR, INTS10, INTS14, INTS7, IPO11, IPO13, IQGAP3, IQSEC1, IRAK2, IRX1, IST1, ISY1, ISY1-RAB43, ISYNA1, ITFG2, ITGA10, ITGA2, ITGA8, ITGAE, ITGAV, ITGB4, ITIH1, ITPR2, ITSN1, IVL, IZUMO1, IZUMO4, JAK1, JAKMIP1, JAM2, JAM3, JARID2, JCAD, JCHAIN, JMJD1C, KALRN, KANSL1L, KANSL3, KAT14, KAT6B, KBTBD4, KBTBD7, KCMF1, KCNAB1, KCNAB2, KCND3, KCNG1, KCNH3, KCNH7, KCNK2, KCNK3, KCNK4, KCNT2, KCNU1, KCTD19, KDM2A, KDM4A, KDM4C, KDM4E, KDM5B, KDM6B, KDM7A, KDR, KIAA0319, KIAA0586, KIAA1217, KIDINS220, KIF11, KIF13B, KIF15, KIF18B, KIF1A, KIF1B, KIF20B, KIF21A, KIF21B, KIF27, KIF3A, KIF5B, KIN, KIT, KLB, KLHDC7A, KLHL17, KLHL2, KLHL26, KLHL29, KLHL32, KLHL4, KLHL5, KLHL7, KLK1, KLK12, KLK3, KLK4, KMT2B, KMT2D, KMT2E, KMT5A, KMT5B, KNL1, KNOP1, KNSTRN, KNTC1, KPNA5, KPNA6, KREMEN1, KRT17, KRT222, KRT5, KRT76, KRTAP10-6, KRTAP3-1, KRTAP4-12, KRTAP4-2, KSR1, L2HGDH, L3MBTL4, LALBA, LAMA1, LAMA2, LAMA3, LAMB2, LAMB4, LAMP2, LANCL1, LAP3, LARP1, LARS1, LATS2, LBR, LCE2C, LCN12, LCNL1, LCP2, LCT, LDHAL6B, LDLR, LDLRAD2, LDLRAD4, LGALS8, LHCGR, LIG4, LIMS1, LIN28B, LIN54, LIN7A, LINGO4, LIPF, LMAN2, LMNB1, LMTK2, LONP1, LPAR2, LRBA, LRGUK, LRP12, LRP1B, LRP2, LRP3, LRP5, LRP6, LRP8, LRPPRC, LRRC19, LRRC25, LRRC36, LRRC39, LRRC49, LRRC56, LRRC58, LRRC8D, LRRFIP1, LRRFIP2, LRRK1, LRRK2, LSG1, LSM3, LTBP1, LTBP3, LTF, LUC7L3, LYN, LYPD6, LYSMD3, LYST, LZTR1, MACF1, MAD1L1, MAGEA1, MAGEA4, MAGEC2, MAGEC3, MAGEL2, MAGI1, MALRD1, MAML3, MAN2A1, MAN2A2, MANSC4, MAP2K3, MAP2K5, MAP3K19, MAP4K1, MAP4K4, MAPK14, MAPT, MARCKSL1, MARK1, MARK2, MASP2, MAST2, MAST3, MAST4, MATN3, MATN4, MAZ, MBD5, MBIP, MBNL1, MCCC2, MCF2L, MCM4, MCPH1, MCTP1, MCUB, MDGA1, MDM4, MECOM, MED13, MED23, MEF2A, MELTF, METTL1, METTL21A, METTL25, METTL6, MFN2, MIB1, MICALL2, MIER2, MIPOL1, MITF, MKLN1, MKNK1, MKNK2, MLF1, MLLT10, MLLT11, MLXIPL, MMP13, MMP21, MMP24, MMP28, MNDA, MOCOS, MORC1, MORC4, MPDZ, MPP4, MRGBP, MROH5, MRPL4, MRPL46, MRPS15, MRPS5, MRPS7, MS4A2, MSH3, MSH5, MSI1, MSR1, MSRA, MST1R, MSTN, MT1A, MTA1, MTBP, MTCL2, MTDH, MTHFD1L, MTMR4, MTO1, MTOR, MTPAP, MTREX, MTX2, MTX3, MUC12, MUC13, MUC16, MUC17, MUC19, MUC21, MUC3A, MUC4, MUSK, MYBL1, MYBL2, MYBPC1, MYBPC3, MYCBP2, MYH1, MYH14, MYH7B, MYH8, MYO10, MYO15A, MYO16, MYO1C, MYO1F, MYO5A, MYO5C, MYO9A, MYT1, MYT1L, N4BP2, NAA25, NAALADL1, NABP2, NACC2, NALCN, NALF1, NANOG, NAV1, NAV3, NBAS, NBEA, NBPF15, NCAPD3, NCAPG, NCBP1, NCKAP1, NCKAP5, NCOA1, NCOA2, NCOA3, NCOA4, NCOR2, NDE1, NDUFA9, NEB, NEFL, NEK10, NELFCD, NEMF, NEMP1, NEUROD2, NF1, NFASC, NFATC1, NFIL3, NFRKB, NGLY1, NHSL1, NICN1, NIF3L1, NIN, NIPBL, NIPSNAP2, NKAPL, NKX6-2, NLGN1, NLGN3, NLGN4X, NLK, NLRC4, NLRC5, NLRP12, NLRP3, NME8, NMNAT2, NMT2, NNT, NOB1, NOM1, NOP14, NOS1, NPAP1, NPBWR1, NPHS1, NPL, NPRL2, NPVF, NR0B1, NR1D1, NR3C1, NRAP, NRCAM, NREP, NRF1, NRG4, NRP2, NRXN2, NSMCE2, NT5C3A, NT5E, NTMT2, NTN3, NTN4, NUAK1, NUCB2, NUCKS1, NUDCD3, NUDT12, NUGGC, NUMB, NUP214, NUP54, NWD1, OAS3, ODAD3, ODAD4, ODF2, ODR4, OLA1, OR10AG1, OR10K1, OR2AT4, OR2D3, OR2L13, OR2L8, OR2M2, OR4A5, OR4C3, OR4F15, OR51F2, OR52I2, OR52K1, OR56A4, OR5B17, OR5B2, OR6C68, OR6F1, OR8K5, OR9K2, OSBPL3, OSBPL8, OSGIN1, OSTCP2, OTOF, OTOG, OTOP2, OVCH1, OXCT1, P2RX1, P2RX4, P2RY1, P2RY12, P2RY2, P3H2, PABPC4, PADI3, PAH, PAK1IP1, PALB2, PALM, PAM, PANK2, PANX2, PANX3, PAPPA, PAPPA2, PARD6G, PARG, PARN, PARP6, PARP8, PASK, PATL1, PAX3, PAX6, PAXBP1, PBLD, PBXIP1, PCCA, PCCB, PCDH15, PCDH20, PCDHA9, PCDHB1, PCDHB11, PCDHB13, PCDHB2, PCDHGA9, PCDHGB4, PCDHGB5, PCGF5, PCLO, PCM1, PCMTD1, PCNX2, PCNX4, PCSK6, PDE11A, PDE3A, PDE4D, PDE7B, PDE8A, PDHX, PDIA4, PDILT, PDLIM2, PDLIM5, PDP2, PDRG1, PDS5B, PDX1, PDZD8, PEDS1, PEDS1-UBE2V1, PELI1, PER2, PER3, PEX6, PEX7, PFKM, PGAP3, PGD, PGM5, PGR, PHACTR4, PHC3, PHF10, PHF12, PHF13, PHF14, PHF2, PHF20, PHF6, PHKB, PHLPP1, PHTF1, PHYKPL, PI4K2A, PI4KA, PIDD1, PIGA, PIGN, PIGO, PIGT, PIH1D1, PIK3CA, PIK3R1, PIKFYVE, PIP5K1C, PITPNM2, PITRM1, PIWIL2, PIWIL4, PKDREJ, PKHD1L1, PKN3, PKP2, PLA2G12A, PLA2G15, PLA2R1, PLAA, PLAGL2, PLCB1, PLCB2, PLCB4, PLCD3, PLCE1, PLCH2, PLEC, PLEKHA5, PLEKHM1, PLEKHO1, PLK3, PLOD1, PLPP2, PLRG1, PLS1, PLXDC2, PLXNA1, PLXNA4, PLXNB1, PLXND1, PMEL, PMS1, PNMA8B, POGLUT3, POGZ, POLD1, POLE, POLG, POLH, POLQ, POLR1B, POLR3B, POLR3D, POLR3H, POLRMT, POP1, POT1, POTEA, POTEF, POU1F1, POU3F3, PPARGC1A, PPEF2, PPFIA3, PPHLN1, PPM1K, PPP1R10, PPP1R12A, PPP1R13B, PPP1R15A, PPP1R1A, PPP1R42, PPP1R8, PPP2CB, PPP2R2B, PPP2R3C, PPP2R5A, PPP2R5B, PPP2R5D, PPP4R3A, PPP4R3B, PPP4R4, PPP6R2, PPP6R3, PPRC1, PRAMEF10, PRCC, PRDM16, PRDM4, PRDM5, PRDX1, PREX2, PRIM2, PRKACA, PRKAG3, PRKAR2A, PRKDC, PRKG1, PRMT3, PROS1, PROX1, PRP4K, PRPF38A, PRPF39, PRPF40A, PRPF40B, PRPH2, PRR30, PRRC2A, PRRC2B, PRRC2C, PRRG4, PRRX2, PRSS48, PRTG, PRUNE1, PRUNE2, PRX, PSD, PSIP1, PSMA8, PSMD11, PSMD4, PSME3, PTBP2, PTBP3, PTER, PTGR1, PTGS2, PTH1R, PTH2R, PTK6, PTK7, PTPA, PTPMT1, PTPN12, PTPN2, PTPN21, PTPN22, PTPN23, PTPN7, PTPRB, PTPRC, PTPRD, PTPRE, PTPRG, PTPRM, PTPRN, PTPRN2, PTPRU, PTPRZ1, PTRHD1, PUS7, PXDNL, PXN, PYCR2, PYGO1, QSOX2, RAB19, RAB28, RAB31, RAB34, RAB37, RAB3GAP2, RABGAP1, RABL2B, RACK1, RAD17, RAD21, RAD23B, RAD50, RAI1, RAI14, RALY, RANBP17, RANBP6, RAP1B, RASA3, RASAL2, RASD2, RASGEF1B, RASGRF2, RASSF4, RBAK, RBBP5, RBBP8NL, RBL2, RBM11, RBM12, RBM18, RBM20, RBM25, RBM27, RBM33, RBMX, RBPMS, RC3H1, RCC1, RCOR1, RCVRN, REEP4, RELCH, RELN, RERE, RESF1, RETSAT, RFC4, RGP1, RGS1, RGS13, RGS4, RGS7, RGSL1, RHOA, RHOT1, RHPN1, RICTOR, RIGI, RIMS1, RIMS2, RIN3, RITA1, RLIG1, RMC1, RMND5B, RNASEK, RNF103, RNF103-CHMP3, RNF123, RNF145, RNF157, RNF167, RNF17, RNF213, RNF220, RNF32, RNF38, RNPEP, ROBO1, ROBO3, ROCK1, ROCK2, ROR2, RORB, ROS1, RP1, RP1L1, RPAP1, RPAP3, RPE65, RPGRIP1, RPL13A, RPL19, RPL21, RPL23, RPL26, RPL31, RPL4, RPP30, RPRD1A, RPS11, RPS14, RPS24, RPS6KA3, RPS6KB1, RPS6KC1, RRAD, RRAS, RRN3, RS1, RSPO2, RSRC2, RTN3, RTN4, RTN4RL2, RTTN, RUNDC3B, RUSC2, RXFP2, RXFP4, RXRA, RYK, RYR1, RYR2, SAAL1, SAMD4A, SAMD8, SAMD9, SAP30, SARDH, SART1, SATB2, SBNO1, SCAMP1, SCAMP3, SCAND3, SCAPER, SCARB2, SCARF1, SCEL, SCFD1, SCLT1, SCN1A, SCN2A, SCN3A, SCN8A, SCP2, SCRN3, SDC4, SDCCAG8, SDR16C5, SDSL, SEC13, SEC23IP, SEC31A, SEC31B, SEL1L2, SELE, SEMA3A, SEMA3C, SEMA3D, SEMA3G, SEMA4G, SENP2, SENP8, SEPSECS, SEPTIN14, SEPTIN9, SERBP1, SERPINB1, SERPINB5, SERPINE1, SERPINE2, SERPINH1, SERTAD4, SETD1A, SETD2, SETD4, SETD5, SEZ6, SEZ6L, SEZ6L2, SF3B2, SFMBT1, SFRP4, SFSWAP, SGK3, SH2B3, SH2D3A, SH2D4A, SH3GL2, SH3RF1, SH3TC1, SH3TC2, SHANK3, SHCBP1L, SHOC1, SHROOM1, SHROOM2, SHROOM3, SHROOM4, SHTN1, SI, SIDT2, SIN3B, SIT1, SKAP1, SLC12A4, SLC12A8, SLC16A9, SLC17A3, SLC18A3, SLC18B1, SLC1A2, SLC22A10, SLC22A11, SLC23A3, SLC24A1, SLC25A13, SLC25A21, SLC25A22, SLC25A33, SLC25A45, SLC26A6, SLC26A8, SLC26A9, SLC28A1, SLC29A2, SLC2A6, SLC33A2, SLC35B1, SLC38A10, SLC38A12, SLC38A2, SLC38A9, SLC39A5, SLC41A3, SLC44A2, SLC44A3, SLC4A10, SLC4A4, SLC4A7, SLC4A8, SLC52A1, SLC52A2, SLC52A3, SLC5A7, SLC5A9, SLC60A1, SLC60A2, SLC66A1, SLC6A12, SLC6A14, SLC6A9, SLCO6A1, SLF1, SLF2, SLIT3, SLK, SLMAP, SMARCA5, SMARCC1, SMC5, SMG1, SMG5, SMOC2, SMTN, SMTNL1, SNCAIP, SNIP1, SNRPC, SNTG1, SNTG2, SNX13, SNX25, SNX29, SOAT2, SON, SORCS1, SORCS3, SORL1, SOS1, SOS2, SOX13, SOX21, SOX5, SOX6, SOX7, SP140L, SPAG16, SPAG8, SPAG9, SPATA16, SPATA20, SPATA25, SPATA7, SPDL1, SPECC1, SPEF2, SPEG, SPG11, SPICE1, SPIDR, SPINT3, SPOCD1, SPOCK2, SPOCK3, SPRED3, SPRY1, SPSB3, SPTA1, SPTAN1, SPTB, SPTBN5, SQLE, SRCAP, SREBF1, SRFBP1, SRGAP2, SRP54, SRPX, SRRM2, SRSF11, SSC5D, SSTR4, SSU72, ST6GALNAC5, ST8SIA1, ST8SIA2, STAB1, STAG1, STARD3, STAT2, STATH, STC2, STIM1, STING1, STON1, STON1-GTF2A1L, STRADB, STRIP1, STT3A, STT3B, STX4, STXBP4, SUCO, SUDS3, SULT1A2, SUMF1, SUPT7L, SUSD2, SUZ12, SYBU, SYCN, SYCP2, SYNC, SYNE1, SYNE2, SYNE3, SYNPO2, SYNPO2L, SYNPR, SYNRG, SYS1, SYT13, SYT6, SYT9, SYTL2, TAB2, TACC2, TACC3, TAF15, TAF1B, TAF3, TAF4, TAF6, TAGLN, TANC1, TAOK1, TAP2, TARBP1, TAS1R1, TAS2R20, TAS2R31, TASOR2, TBATA, TBC1D10B, TBC1D2, TBC1D22A, TBC1D23, TBC1D25, TBC1D26, TBC1D5, TBC1D8, TBC1D9, TBC1D9B, TBCK, TBK1, TCAIM, TCF25, TCF4, TCF7L2, TCHH, TCHHL1, TCP11L1, TDRD5, TDRD9, TEAD1, TEAD2, TELO2, TENM3, TENM4, TESK2, TEX14, TEX15, TFB1M, TGFBR1, TGFBR3, TGM1, TGM6, THADA, THEMIS2, THNSL2, THRAP3, THSD1, THSD7A, TIAM2, TIE1, TIGD5, TIMM17A, TIMM23, TIMP2, TIPARP, TIPE3, TJP3, TKT, TLCD1, TLDC2, TLE4, TLL1, TLL2, TLN2, TM6SF2, TM7SF3, TM9SF2, TMC1, TMC7, TMED8, TMEM106A, TMEM117, TMEM131, TMEM132D, TMEM132E, TMEM138, TMEM150A, TMEM156, TMEM161B, TMEM163, TMEM204, TMEM245, TMEM26, TMEM39B, TMEM53, TMEM63A, TMEM64, TMPPE, TMPRSS11F, TMPRSS7, TMTC2, TMX3, TNFAIP3, TNFAIP6, TNFRSF13B, TNFRSF19, TNFRSF4, TNFSF18, TNFSF8, TNKS2, TNNI3K, TOGARAM1, TOGARAM2, TOP1, TOP2A, TOPAZ1, TOPBP1, TOR1AIP1, TOR1B, TPD52L1, TPH1, TPP2, TPR, TRAPPC11, TRAPPC8, TRIM2, TRIM21, TRIM24, TRIM33, TRIM36, TRIM37, TRIM46, TRIM51, TRIM55, TRIM66, TRIM9, TRIO, TRIOBP, TRMO, TRPM2, TRPM7, TRRAP, TSHR, TSHZ2, TSHZ3, TSPAN3, TSPEAR, TSR3, TTBK2, TTC1, TTC19, TTC21A, TTC27, TTC3, TTC8, TTF1, TTK, TTN, TUBB3, TUBB4B, TUBE1, TUBGCP5, TUT4, TVP23C, TVP23C-CDRT4, TXLNG, TXNDC11, TXNDC12, TXNDC15, TXNRD2, TYK2, TYW1, TYW1B, UACA, UBE2D1, UBE2E1, UBE2O, UBE2Q2, UBE2V1, UBR3, UBR5, UBR7, UBXN8, UFSP2, UGT2B17, UHRF2, UIMC1, ULK3, UMOD, UMPS, UNC13C, UNC13D, UNC45B, UNC79, UNC80, UNK, UPF3A, URB1, URB2, UROD, USF3, USH1G, USH2A, USHBP1, USP14, USP19, USP2, USP20, USP22, USP24, USP25, USP27X, USP28, USP32, USP34, USP37, USP38, USP40, USP47, USP7, UTP20, UTRN, VAMP8, VARS2, VAV2, VBP1, VCL, VILL, VKORC1L1, VMO1, VMP1, VN1R2, VNN1, VPS13A, VPS13B, VPS13C, VPS13D, VPS18, VPS33A, VPS37D, VPS41, VPS4B, VSIG10L, VTA1, VWA3A, VWF, WARS1, WDFY3, WDFY4, WDR11, WDR18, WDR25, WDR36, WDR38, WDR49, WDR7, WDR70, WDR72, WDR75, WDR77, WEE1, WIPI1, WNK1, WNK2, WNT2, WRNIP1, WTAP, WWC3, WWP2, XPO1, XPO4, XPO6, XPOT, XRN1, XYLT2, YEATS2, YIF1A, YME1L1, YTHDC2, YTHDF1, ZACN, ZBTB35, ZBTB43, ZC3H12B, ZC3H18, ZCWPW1, ZDHHC13, ZDHHC21, ZFC3H1, ZFHX4, ZFP14, ZFP91, ZFYVE1, ZFYVE9, ZG16, ZGRF1, ZIM3, ZKSCAN1, ZKSCAN5, ZMAT1, ZMIZ1, ZMYM4, ZMYND11, ZMYND8, ZNF100, ZNF107, ZNF169, ZNF205, ZNF208, ZNF219, ZNF251, ZNF253, ZNF256, ZNF264, ZNF267, ZNF274, ZNF280D, ZNF282, ZNF283, ZNF316, ZNF317, ZNF34, ZNF358, ZNF384, ZNF385C, ZNF398, ZNF420, ZNF425, ZNF468, ZNF496, ZNF516, ZNF518A, ZNF534, ZNF552, ZNF606, ZNF608, ZNF623, ZNF626, ZNF629, ZNF646, ZNF681, ZNF684, ZNF69, ZNF728, ZNF772, ZNF804A, ZNF831, ZNF839, ZNF841, ZNF98, ZP2, ZP4, ZRANB3, ZSCAN32, ZSWIM8, ZYG11B
Column: 41467_2022_29655_MOESM5_ESM.xlsx-G-R3-Unnamed_38
Caption: of AKT1 results in a more dramatic reversion of resistance in M-R cells (Fig. **3**)  Supplementary Dataset 3

Paper: PMC9019088 (part 12 of 14)
